Gene lists read by software from the paper's tables and supplementary files (Rummagene). Names were converted to human gene symbols, whatever the organism studied; row order is not kept.

Genes (8): SOCS6 SOCS2 SOCS5 SOCS1 CISH SOCS7 SOCS3 SOCS4
Column: msy230_supp.docx-17-Unnamed_0; msy230.nxml--Lineage
Caption: SOCS6b1-2, SOCS7a2, and SOCS7b1-2, have been cloned from cDNA in this study (table 1, **supplementary figs. S1–14**)  Click here for additional data file

Paper: PMC6368001
